Source: Rummagene, which extracts columns of genes from supplementary tables. Genes are given as human symbols even where the study used another organism, and not in the table's order.

Genes (6): POU5F1, SOX2, CDKN2A, MYH6, MYH7, NANOG
Column: CPR-58-e70002-s003.docx-9-Targets

Paper: PMC12240637
